Paper: PMC3470322
Gene lists read by software from the paper's tables and supplementary files (Rummagene). Names were converted to human gene symbols, whatever the organism studied; row order is not kept.

Column: e-68-o2950.pdf-0-Unnamed_0
Genes (10): C6 C2 C3 H1-1 C5 HMX1 H1-5 C4A PSMD1 C7
